Paper: PMC12647721
Source: Rummagene, which extracts columns of genes from supplementary tables. Genes are given as human symbols even where the study used another organism, and not in the table's order.

Column: 41467_2025_65466_MOESM3_ESM.xlsx-Marker_GeX-Unnamed_6
Genes (42): CNTN1, HSP90AA1, TOP2A, VIM, RCOR1, OTX2, TEAD1, KDM5B, BNIP3, ST18, GABRA1, CALB2, HOXA10, CDC20, PDK1, SLC17A7, TBR1, NXPH1, XRCC2, GRIN1, HLX, NEUROD1, HK2, GPR176, CRX, RELN, GABRA2, KDM4B, GAD1, TULP1, MKI67, STMN2, HIF1A, RCOR2, HOXA9, MCM6, HSPH1, SOX11, DLGAP2, IDH1, TPX2, MYC

Column: 41467_2025_65466_MOESM3_ESM.xlsx-Progenitor_photoreceptor-TULP1
Genes (23): BNIP3, SOX4, PFKFB3, BHLHE40, HK2, EVX1, VEGFA, HIF1A, RCOR2, HSPH1, SLC2A1, HLX, TEAD1, KDM4B, NFE2L1, SOX11, PKM, RCOR1, CRX, IDH1, PDK1, HSP90AA1, KDM5B

Column: 41467_2025_65466_MOESM3_ESM.xlsx-CNP-MKI67
Genes (10): MCM6, CDC20, TPX2, TBR1, MYC, NXPH1, TOP2A, XRCC2, HES6, CNTN1

Column: 41467_2025_65466_MOESM3_ESM.xlsx-GABA_interneuron-CALB2
Genes (13): LHFPL3, GAD1, RSPO3, NEUROD1, NXPH1, TBR1, GABRA2, GABRA1, CALB1, VIM, RELN, SLC6A1, STMN2

Column: 41467_2025_65466_MOESM3_ESM.xlsx-GABA-LHX5
Genes (11): TBR1, STMN2, GABRA1, TFAP2A, GAD1, TTR, GABRA2, VIM, SLC6A1, SKOR1, NEUROD1

Column: 41467_2025_65466_MOESM3_ESM.xlsx-Glutamatergic_interneuron-NRN1
Genes (7): HOXA9, NXPH1, HOXA10, GRIN1, RSPO3, ST18, STMN2

Column: 41467_2025_65466_MOESM3_ESM.xlsx-Normal_Cells-RGC
Genes (7): PAX6, NES, TNC, YAP1, ALDOC, SOX2, AQP4

Column: 41467_2025_65466_MOESM3_ESM.xlsx-Normal_Cells-NEC
Genes (5): MGP, OCLN, WLS, NES, FAT4

Column: 41467_2025_65466_MOESM3_ESM.xlsx-Normal_Cells-RPE
Genes (7): S100B, EGFR, PROM1, WLS, TTR, YAP1, OCLN
